Paper: PMC8967035 (part 2 of 10)
Source: Rummagene, which extracts columns of genes from supplementary tables. Genes are given as human symbols even where the study used another organism, and not in the table's order.

Column: pone.0262378.s012.xlsx-3D-Unnamed_12
Caption: Source data for Fig 3.(XLSX)  Click here for additional data file
Genes (2172): A1CF, A2ML1, A4GALT, AAR2, AARD, AASDH, ABAT, ABCA12, ABCA3, ABCB11, ABCC11, ABCC3, ABCC5, ABCC6, ABCC8, ABCG5, ABCG8, ABHD12B, ABHD14A-ACY1, ABHD14B, ABHD17C, ABLIM2, ABO, ABRACL, ABTB3, ACAD10, ACADS, ACADSB, ACADVL, ACAP2, ACBD3, ACBD4, ACER2, ACOT4, ACOT6, ACOT7, ACOT9, ACOX1, ACRBP, ACSBG1, ACSF2, ACSM2A, ACSM2B, ACSM5, ACTL6A, ACTR2, ACY1, ADAM11, ADAM15, ADAM17, ADAMTS17, ADAR, ADAT2, ADAT3, ADCY5, ADCY9, ADIPOR1, ADM2, ADPRHL1, ADRA2C, AFF3, AFMID, AGAP2, AGAP3, AGBL2, AGMAT, AGO2, AGPAT2, AGXT, AHR, AIF1L, AIFM3, AKAP6, AKR1A1, AKR1E2, AKT1, ALCAM, ALDH1A3, ALDH3B1, ALDH3B2, ALG3, ALOX12, ALPK3, ALS2CL, AMFR, AMN, AMZ1, ANGPTL4, ANGPTL6, ANKDD1A, ANKEF1, ANKLE1, ANKRD27, ANKRD37, ANKRD65, ANO7, ANO9, ANP32A, ANXA11, ANXA4, AOC1, AP1M2, APC2, APMAP, APOBEC3B, APOC2, APOC4, APOD, APOE, APOF, APOL4, APOM, AQP2, AQP6, AQP7, ARC, ARF1, ARFGAP3, ARFIP1, ARG2, ARHGAP27, ARHGAP32, ARHGAP39, ARHGAP4, ARHGAP8, ARHGAP9, ARHGDIG, ARHGEF10, ARHGEF16, ARHGEF19, ARHGEF2, ARHGEF37, ARHGEF38, ARID3A, ARID5A, ARL11, ARMC12, ARMC9, ARPC2, ARRB1, ARRDC2, ARSD, ARTN, ARVCF, AS3MT, ASAP3, ASCL2, ASCL5, ASF1B, ASGR1, ASH1L, ASIC1, ASIC4, ASL, ASPA, ASPDH, ASTL, ATCAY, ATF6B, ATG9B, ATL1, ATN1, ATOH8, ATOX1, ATP1A2, ATP1A3, ATP1B2, ATP2A3, ATP6V0A4, ATP6V0E2, ATP6V1F, ATP6V1G1, ATP6V1G2, ATP8B1, ATP8B3, ATRNL1, AUNIP, AURKB, B3GALT2, B3GNT3, B3GNT5, B4GALNT4, B4GALT3, BACE2, BAD, BAIAP2L1, BAIAP2L2, BARHL1, BATF, BAZ1A, BCAM, BCAN, BCL10, BCL11B, BCL2L12, BCL3, BCO1, BDH1, BDKRB1, BEGAIN, BEND3, BHLHE40, BICD2, BID, BIK, BIRC5, BLMH, BMF, BMP8B, BNC1, BNIP3L, BOK, BOP1, BPIFB2, BRCA1, BRI3BP, BRSK1, BSG, BSN, BSPRY, BST2, BTBD19, BTNL8, BTRC, BUB1B, BZW1, C10orf62, C10orf90, C12orf76, C16orf89, C19orf84, C1QL1, C1R, C1RL, C1S, C1orf21, C1orf210, C22orf39, C2CD4A, C2CD4C, C2orf15, C3, C4BPB, C4orf50, C5AR2, C6orf132, C8G, CAB39L, CABP1, CABP4, CABYR, CACHD1, CACNA1A, CACNA1B, CACNA1H, CACNA2D2, CACNG8, CALB2, CALCR, CALM1, CALML4, CALML5, CAMK2A, CAMK2G, CAMK2N1, CAMK2N2, CAMKK1, CAMKV, CANT1, CAPG, CAPN12, CAPN15, CAPN7, CAPN9, CAPS, CARD11, CARD9, CASP10, CASP14, CASZ1, CATIP, CATSPERB, CAV1, CAV2, CBLC, CBX6, CCDC102A, CCDC110, CCDC125, CCDC13, CCDC152, CCDC154, CCDC177, CCDC183, CCDC184, CCDC6, CCDC74A, CCDC78, CCDC8, CCDC86, CCDC88C, CCDC92, CCL22, CCL26, CCNB2, CCND1, CCNE1, CCNF, CCNI2, CCNJL, CCNO, CCR3, CCR7, CCT3, CD164L2, CD22, CD24, CD55, CD63, CD70, CD74, CD81, CDA, CDC20, CDC42EP5, CDC45, CDC50B, CDC6, CDCA7L, CDH1, CDH11, CDH16, CDH17, CDH22, CDH23, CDH3, CDHR2, CDHR5, CDK5R2, CDYL, CDYL2, CEACAM5, CEACAM6, CEACAM7, CEACAM8, CEBPA, CEBPB, CELF5, CEMIP, CEND1, CENPA, CENPN, CENPV, CEP72, CEP85, CEP97, CERK, CERS4, CERS6, CFAP44, CFAP46, CFAP92, CFD, CGB7, CGRRF1, CHCHD10, CHD1, CHGA, CHI3L2, CHKA, CHMP4C, CHRM1, CHRNB1, CHRNB2, CHST10, CHST11, CHST15, CHST3, CHST5, CHST6, CHST8, CIB3, CILP, CIMAP1B, CIMAP3, CIRBP, CIROZ, CISH, CITED4, CKAP5, CKS1B, CLCF1, CLCN6, CLDN11, CLDN4, CLDN7, CLEC3A, CLEC7A, CLIC1, CLIP3, CLIP4, CLK4, CLMN, CLPSL1, CLPSL2, CLSTN1, CLSTN3, CMBL, CMIP, CMYA5, CNDP2, CNFN, CNGA3, CNIH2, CNKSR1, CNN2, CNOT11, CNR2, CNTFR, CNTN2, COA3, COG2, COG8, COL11A1, COL16A1, COL17A1, COL1A1, COL23A1, COL5A1, COL6A1, COL7A1, COL8A2, COLGALT1, COLGALT2, COMMD7, COMMD9, COPA, COPG1, COQ9, CORO1B, CORO2B, COX6C, CPAMD8, CPB1, CPE, CPEB3, CPEB4, CPLX2, CPNE4, CPNE5, CPPED1, CRABP1, CRABP2, CRACR2B, CRAT, CREB3, CREB3L1, CREB3L4, CROT, CSK, CSTA, CTNNBIP1, CTNND1, CTNND2, CTSA, CTSD, CTSE, CTSF, CTSV, CTU1, CUBN, CUX2, CX3CL1, CXCL14, CXCL16, CXCL17, CYB5R1, CYP17A1, CYP1A2, CYP2A6, CYP2A7, CYP2B6, CYP2D6, CYP2E1, CYP2S1, CYP3A4, CYP3A7, CYP4B1, CYP4F11, CYP4F12, CYP4F2, CYP4F22, CYP4F3, CYP4F8, CYP4X1, CYP4Z1, CYS1, CYSTM1, DAB2IP, DACT3, DAGLA, DAND5, DAPK2, DAZAP1, DBNDD2, DCAF10, DCAF11, DCAKD, DCST1, DCST2, DCTN3, DCXR, DDB1, DDI2, DDX11, DDX59, DECR2, DEDD, DEF6, DEMA1, DENND2A, DENND5B, DEXI, DGAT1, DGKG, DHRS2, DHRS3, DHX37, DHX58, DIP2C, DLG3, DLK1, DLK2, DLL3, DLX2, DLX3, DMBX1, DMKN, DMRT1, DNAAF9, DNAH14, DNAH5, DNAJB5, DNAJC10, DNAJC12, DNAJC18, DNAJC6, DNPEP, DNTTIP1, DOCK6, DOK1, DOK4, DOK7, DPF3, DPYSL4, DPYSL5, DRC7, DRC9, DSCAML1, DSP, DTL, DTNB, DTX2, DUSP2, DUSP3, DUSP4, DYDC2, DYNC2LI1, E2F2, E2F4, EBI3, ECH1, ECI2, ECT2, EDEM2, EDEM3, EEIG1, EFCC1, EFNA2, EFNA3, EFNA4, EFS, EGR1, EIF2AK1, EIF2AK4, EIF2B2, EIF2B5, EIF2S3, EIF4G1, ELAVL3, ELFN2, ELL3, ELOVL1, ELP2, EMILIN1, EMP3, EMX1, ENAH, ENHO, ENO1, ENO2, ENTPD6, EOLA1, EPCAM, EPHA1, EPHA10, EPHA2, EPHB3, EPN2, EPOR, EPS8L1, EPS8L2, ERBB2, ERBB3, ERGIC1, ERV3-1, ESRP1, ESRP2, ETHE1, ETS2, ETV3, ETV4, ETV6, EVA1B, EVL, EVPL, EXOC3L4, EYA2, F2, F2RL1, FA2H, FAAH, FADS1, FADS2, FADS3, FADS6, FAHD1, FAHD2B, FAIM2, FAM110A, FAM111B, FAM120A, FAM120AOS, FAM174B, FAM178B, FAM20B, FAM20C, FAM221B, FAM222A, FAM3B, FAM47E, FAM89A, FANCE, FANCI, FARP2, FASN, FAT2, FBLIM1, FBLN1, FBN3, FBP1, FBXL16, FBXL6, FBXO10, FBXO16, FBXO17, FBXO27, FBXO41, FBXO45, FCGBP, FCHSD1, FCSK, FDPS, FDXR, FER1L5, FES, FFAR2, FGD3, FGFBP3, FGFR2, FIRRM, FKBP10, FKBP4, FKBP5, FKBP6, FLAD1, FLRT1, FLVCR2, FMNL1, FMO5, FMOD, FNDC5, FOLH1, FOLR1, FOXA3, FOXC2, FOXF1, FOXI3, FOXK2, FOXN1, FOXO6, FOXRED2, FRMD6, FSCN2, FSD1, FTCD, FTO, FUT1, FUT3, FUZ, FXYD3, FXYD6, FYTTD1, FZD3, FZD9, G6PC1, GABARAP, GAD1, GAL, GAL3ST2, GALC, GALE, GALM, GALNT6, GALNT9, GAMT, GAN, GARIN1B, GARNL3, GATA2, GBP3, GCK, GCKR, GDE1, GDI2, GDPD5, GFAP, GFRA1, GGCT, GGT1, GGT6, GHDC, GHR, GJB2, GJC3, GK5, GLB1L2, GLOD4, GLRX3, GLTP, GLYCTK, GMPR, GNA12, GNA14, GNA15, GNAI2, GNAO1, GNAT1, GNB1L, GNB3, GNL3, GNLY, GNPTG, GOLGA2, GOLPH3, GOLT1A, GP2, GPATCH4, GPHA2, GPR139, GPR153, GPR157, GPR162, GPR19, GPR35, GPRC5A, GPRC5B, GPRC5C, GPRC5D, GPSM1, GPX1, GPX2, GRAMD1A, GRAMD4, GRB7, GRHL1, GRHL2, GRID2IP, GRIK5, GRIN1, GRM4, GSC, GSDMB, GUCD1, GUCY2D, GYG1, H3-3A, H3C10, HAAO, HABP4, HAGH, HAGHL, HAP1, HAPLN2, HAS3, HAUS8, HCAR2, HCAR3, HCK, HCN2, HDAC1, HDAC7, HDLBP, HEBP2, HEG1, HERC5, HES2, HES6, HHEX, HID1, HIF3A, HIRA, HKDC1, HLCS, HMGA2, HNF1A, HNF4A, HNRNPF, HOGA1, HOXA11, HOXA13, HOXB2, HOXB9, HOXC11, HOXC12, HOXC13, HOXC5, HOXD1, HP, HPCAL1, HPCAL4, HPD, HPDL, HPN, HRG, HROB, HS1BP3, HS3ST6, HSD11B2, HSD17B14, HSD17B2, HSD17B6, HSF1, HSPA6, HSPA9, HSPD1, HSPE1, HTATIP2, HTR1D, HTRA3, HUNK, HYDIN, HYLS1, IDE, IDH2, IER3, IFFO1, IFFO2, IFITM1, IFITM10, IFITM2, IFITM3, IFNGR2, IFNL1, IFNL2, IFT43, IGDCC3, IGDCC4, IGF2BP2, IGF2BP3, IGFBP2, IGFBP4, IGFBP6, IGFL4, IGFN1, IGIP, IGSF9, IHO1, IKBKE, IKZF2, IKZF3, IKZF4, IL11RA, IL12RB1, IL13RA1, IL17REL, IL1RN, IL22RA1, IL27, IL6ST, ILDR1, IMPDH1, IMPDH2, INHBB, INHBC, INHBE, INPP5A, INPP5J, INSM1, INTS7, IP6K1, IPPK, IQCB1, IQGAP3, IQUB, IRF6, IRF7, IRF8, IRX3, IRX4, IRX5, ISCA2, ISG20L2, ITGA3, ITGB3, ITGB4, ITPK1, ITPR2, ITPRIPL2, IVD, IVL, JAKMIP1, JAKMIP3, JKAMP, JMJD7, JMJD8, JPH1, JPH3, JPH4, JUP, KAT7, KCNB1, KCNF1, KCNH3, KCNIP2, KCNJ10, KCNJ11, KCNJ4, KCNJ5, KCNJ9, KCNK1, KCNK3, KCNK6, KCNMA1, KCNN3, KCNN4, KCNQ1, KCNS3, KCNT1, KCP, KCTD21, KDELR2, KDF1, KDM4B, KDM5B, KHK, KIAA1549, KIF17, KIF18B, KIF1A, KIF26A, KIF4A, KIF5A, KIFC3, KISS1R, KL, KLB, KLC3, KLC4, KLF11, KLHDC7B, KLHDC9, KLHL13, KLHL21, KLHL26, KLHL36, KLK10, KLK14, KLK2, KLK4, KLK5, KLK6, KLK7, KLRC2, KLRG2, KNDC1, KNSTRN, KPNA7, KRT1, KRT13, KRT14, KRT15, KRT16, KRT17, KRT19, KRT20, KRT3, KRT4, KRT5, KRT6A, KRT6B, KRT78, KRT9, KRTAP3-1, L1CAM, LAG3, LAMB1, LAMB3, LAMP3, LAPTM4A, LARP4B, LASP1NB, LAX1, LBR, LCA5L, LCAT, LCK, LCN2, LCOR, LDHA, LDHD, LDLRAD1, LEAP2, LENG9, LFNG, LGALS1, LGALS3, LGALS4, LGALS7, LGALS7B, LGALS8, LGALS9, LHX1, LHX2, LIF, LIMD1, LIN9, LINGO1, LIPE, LIPH, LLGL2, LMAN1L, LMCD1, LMF1, LMX1B, LONP1, LOXL3, LOXL4, LPAR5, LRG1, LRP4, LRP8, LRRC10B, LRRC14B, LRRC15, LRRC26, LRRC27, LRRC4B, LRRC75A, LRRC75B, LRRC8E, LRRTM2, LRSAM1, LSG1, LSM7, LSR, LTBR, LXN, LY6D, LY6E, LY6G6C, LYG1, LYPD3, LYRM9, LZIC, MAG, MAGEA10, MAGEF1, MAGI3, MAL2, MANSC1, MAP3K1, MAP3K6, MAP4, MAP6D1, MAPK11, MAPK12, MAPK8IP2, MAPKBP1, MARVELD1, MARVELD2, MARVELD3, MAT1A, MATK, MATN2, MATN3, MAX, MBOAT1, MCCC2, MCF2L2, MCU, ME3, MED8, MEF2D, MEGF6, MERTK, MESP1, MESP2, MET, METRN, METTL18, METTL6, MEX3B, MFAP5, MFSD2A, MGAT3, MGAT5B, MGLL, MICAL1, MICU1, MID2, MIOX, MISP, MLPH, MLXIP, MMD, MMEL1, MMP16, MMP24, MMP9, MNMIP1, MNX1, MOGAT3, MORF4L2, MPI, MPP3, MPZL2, MPZL3, MR1, MRAS, MREG, MRPS6, MSANTD1, MSH2, MSMB, MST1, MST1R, MT1F, MT1X, MTA2, MTA3, MTCL2, MTERF4, MTHFD2, MTHFR, MTSS2, MUC1, MUC17, MUC2, MUC20, MUC4, MUC5B, MUCL1, MVK, MXRA7, MYADML2, MYBBP1A, MYCBP, MYD88, MYEOV, MYH14, MYL3, MYL4, MYO15B, MYO1C, MYO5C, MYO7B, MYOM3, NAA50, NACAD, NACC2, NAGS, NALF2, NANOG, NANOS3, NAPSA, NAT14, NAT8, NBEAL2, NCAPG2, NCAPH, NCBP2L, NCCRP1, NCKAP1L, NCLN, NCS1, NDC1, NDFIP1, NDRG4, NDUFA5, NDUFAB1, NDUFAF3, NDUFAF6, NDUFB8, NDUFC1, NDUFC2, NECAB1, NECAB3, NEIL1, NEK2, NES, NET1, NEU4, NEURL1, NFASC, NGEF, NHERF2, NHERF4, NHLRC1, NHLRC4, NHSL3, NINJ1, NIPAL2, NISCH, NKAIN1, NKD2, NLGN2, NLGN3, NLRP6, NLRP9, NOB1, NOD1, NOTCH1, NOTCH3, NOTUM, NOVA2, NPC1L1, NPC2, NPDC1, NPHS1, NPNT, NPPA, NPR1, NR1I3, NR2F6, NR5A1, NR6A1, NRARP, NRCAM, NREP, NRG2, NRM, NRTN, NRXN2, NSMCE4A, NSUN4, NTF4, NTNG2, NTPCR, NTRK1, NUCB2, NUCLEOLIN, NUDT19, NUDT4, NUP210L, NVL, NWD1, NXPE3, OAZ2, OCEL1, OCIAD2, ODAD4, OGDHL, OLFM1, OLFM2, OMG, ONECUT3, ORC6, OSGIN2, OXER1, P2RX6, P2RY2, P3H2, P3H3, P3H4, P4HA2, PABPC1, PADI1, PADI2, PAEP, PALM, PALS2, PANK2, PAQR5, PAQR6, PAX2, PBRM1, PBX1, PBX3, PBX4, PC, PCBP3, PCBP4, PCDHB10, PCDHB9, PCDHGB7, PCDHGC3, PCDHGC4, PCDHGC5, PCP2, PCYT1A, PDF, PDIA3, PDIK1L, PDK3, PDLIM4, PDXDC1, PDZD4, PEDS1, PEX11A, PEX5, PFKM, PGAP3, PGF, PGLYRP2, PGLYRP4, PHC1, PHEX, PHF12, PHF13, PHF2, PHF20, PHF21B, PHKG1, PHLDA1, PHLDA2, PHLDB3, PHYH, PIANP, PIGH, PIGM, PIGQ, PIGR, PIGS, PIGZ, PIK3CD, PIK3R3, PIP5KL1, PITPNM2, PITPNM3, PITX1, PKMYT1, PKNOX2, PKP3, PLA2G10, PLA2G4B, PLA2G4E, PLA2G4F, PLAAT3, PLAGL2, PLAU, PLAUR, PLBD1, PLCB3, PLCD1, PLCD3, PLEKHG5, PLEKHG6, PLEKHH1, PLEKHM1, PLEKHO2, PLIN5, PLK3, PLK5, PLP2, PLSCR2, PLTP, PLXNA1, PLXNB1, PLXNB2, PM20D2, PMM2, PMP2, PNMA6A, PNMT, PNP, PNRC2, PODNL1, POLD1, POLD4, POLDIP3, POLR1A, POLR2F, POLR3K, POMGNT2, POU2F3, POU5F1B, PPARG, PPCS, PPP1R14C, PPP1R18, PPP1R1B, PPP1R3G, PPP2R5B, PPP6C, PPRC1, PPT1, PRC1, PRCD, PRDM16, PRDM2, PRDX1, PRELP, PREX1, PRICKLE3, PRKAB1, PRKAR2B, PRKCD, PRKCH, PRLR, PROCA1, PROM2, PRPF19, PRR36, PRR5-ARHGAP8, PRRC1, PRSS22, PRSS3, PRSS57, PSD2, PSD4, PSMD1, PSMD2, PSME3IP1, PTGES3L, PTGES3L-AARSD1, PTGFRN, PTGIS, PTH1R, PTK6, PTK7, PTP4A2, PTPRF, PTPRH, PTPRJ, PTPRN, PTPRN2, PTPRS, PVR, PWWP2B, PWWP3A, PYCR1, PYGO2, PYROXD2, PYY, QARS1, R3HCC1, R3HDM4, RAB11FIP1, RAB11FIP3, RAB11FIP4, RAB11FIP5, RAB15, RAB19, RAB1B, RAB25, RAB29, RAB34, RAB36, RAB37, RAB3B, RAB3D, RAB40C, RAB42, RAB4A, RAB7B, RABEP1, RABIF, RAC2, RAC3, RAD54L, RALGDS, RALGPS2, RAMP1, RANBP1, RAPGEFL1, RARA, RARRES2, RASAL1, RASAL3, RASGEF1C, RASL10A, RASSF7, RBFOX3, RBL1, RBM47, RCAN3, RDH11, RDH16, RDH5, RECQL4, REEP1, REEP6, RELB, RER1, RET, RFPL2, RFX4, RGL1, RGL2, RGL3, RGS10, RGS11, RGS12, RGS16, RGS22, RHBDL1, RHCG, RHOB, RHOBTB2, RHOH, RHOU, RHPN2, RIBC2, RILPL2, RIMKLB, RIOK1, RMI2, RNASE1, RNASET2, RND1, RND2, RNF103, RNF112, RNF157, RNF207, RNF212, RNF223, RPH3A, RPL36, RPS6KA1, RPS6KA5, RRAD, RRAS2, RREB1, RRM2, RTL1, RTN3, RTN4RL1, RUNDC1, RUNDC3A, RUSC1, RXRA, RYBP, RYK, S100A1, S100A11, S100A13, S100A14, S100A3, S100A4, S100A5, S100A8, S100A9, SACK1A, SACK1E, SACK1F, SALL2, SAPCD2, SARDH, SARM1, SBK2, SBNO2, SBSN, SCAMP4, SCARB1, SCGB1D2, SCGB2A2, SCIMP, SCN1B, SCN2B, SCN4B, SCUBE3, SCYL3, SDC1, SDC3, SDC4, SDR9C7, SDS, SEC16A, SEMA3B, SEMA3F, SEMA4C, SEMA5B, SEMA6B, SERINC2, SERP1, SERPINA10, SERPINA3, SERPINA5, SERPINA6, SERPINB1, SERPIND1, SERPINF2, SETD3, SETMAR, SEZ6, SFN, SFTPA2, SFTPB, SGK1, SGSM3, SH3BGRL3, SH3BP2, SH3TC1, SHANK1, SHANK2, SHBG, SHC2, SHCBP1, SHD, SHH, SHISA4, SHISA5, SHISA7, SHISA9, SHMT1, SHOC1, SIDT1, SIGIRR, SIGLEC10, SIGLEC11, SIGMAR1, SIPA1L2, SIRAL2, SIRPA, SIRT7, SIX2, SKOR1, SKP1, SLC10A1, SLC12A5, SLC13A3, SLC13A5, SLC16A11, SLC16A13, SLC16A2, SLC16A5, SLC17A9, SLC18A2, SLC19A2, SLC1A2, SLC1A5, SLC22A17, SLC22A23, SLC22A25, SLC22A5, SLC22A9, SLC25A17, SLC25A33, SLC25A42, SLC25A43, SLC25A5, SLC26A1, SLC26A4, SLC26A6, SLC26A9, SLC28A1, SLC29A1, SLC2A1, SLC2A10, SLC2A11, SLC2A14, SLC2A4, SLC30A5, SLC35A2, SLC35D4, SLC35E1, SLC35F2, SLC38A3, SLC39A13, SLC39A6, SLC39A9, SLC44A3, SLC44A4, SLC45A1, SLC45A3, SLC46A1, SLC4A11, SLC4A2, SLC4A5, SLC4A8, SLC50A1, SLC52A2, SLC52A3, SLC5A10, SLC5A2, SLC6A1, SLC6A13, SLC6A14, SLC6A17, SLC6A9, SLC75A1, SLC7A14, SLC7A7, SLC7A9, SLC8A3, SLC9A1, SLC9A3, SLCO4A1, SLIT1, SLPI, SMAD3, SMAD6, SMAGP, SMARCE1, SMIM1, SMIM45, SMOC1, SMOC2, SMPD2, SMPD3, SMTNL2, SNAP23, SNAP47, SNAPIN, SNED1, SNRNP40, SNRPD3, SNTA1, SNX1, SNX22, SNX29, SNX32, SOCS1, SORCS2, SORD, SOX15, SOX4, SOX8, SPAG1, SPAG4, SPDEF, SPIB, SPICE1, SPINK4, SPINK8, SPINT1, SPMIP5, SPN, SPNS2, SPOCK2, SPPL2B, SPRTN, SPTBN4, SPTBN5, SPTLC2, SRC, SRCIN1, SRP9, SRPK1, SSC4D, SSC5D, SSR2, SSTR2, ST3GAL1, ST3GAL3, ST3GAL4, ST3GAL5, ST6GALNAC1, STAP2, STARD10, STAT5A, STC2, STK38, STMN1, STMND1, STRA6, STUB1, STX12, STX5, STX6, STXBP2, STYK1, SULT2A1, SULT2B1, SUSD2, SUSD3, SVOP, SYNGAP1, SYNGR1, SYNGR2, SYNJ2, SYP, SYS1, SYT17, SYT3, SYT5, SYT7, SYT8, SYTL1, TAB1, TACC2, TADA2B, TAGLN2, TAX1BP3, TBC1D2, TBC1D2B, TBC1D30, TBX1, TBX10, TBX3, TBXA2R, TC2N, TCEAL1, TCEAL3, TCEAL4, TCF19, TCF3, TCF7L1, TCTN2, TDRD10, TDRD9, TEAD3, TEKT5, TENM4, TERT, TESK2, TET1, TFEB, TFF1, TFF2, TFR2, TFRC, TG, TGFB2, TGFB3, TGFBR3L, TH, THAP4, THRA, THRSP, THSD4, THUMPD3, TIGD7, TIMM50, TIMP1, TIMP4, TINAGL1, TINCR, TIPE1, TJP3, TK1, TK2, TLDC2, TLE2, TLE3, TLE6, TLX1, TM4SF19, TM4SF4, TM9SF3, TMBIM1, TMC5, TMC7, TMCC2, TMCO4, TMED2, TMED6, TMEM106A, TMEM125, TMEM132B, TMEM141, TMEM145, TMEM150A, TMEM151A, TMEM151B, TMEM154, TMEM171, TMEM176A, TMEM178A, TMEM179, TMEM192, TMEM200B, TMEM205, TMEM210, TMEM213, TMEM222, TMEM229B, TMEM231, TMEM238, TMEM253, TMEM41A, TMEM44, TMEM45B, TMEM51, TMEM63A, TMEM79, TMEM87A, TMEM89, TMEM92, TMIE, TMPRSS13, TMPRSS2, TMPRSS4, TMPRSS9, TMT1A, TMT1B, TMUB2, TNFRSF10A, TNFRSF25, TNFSF13, TNFSF9, TNIP1, TNK2, TNNC1, TNNC2, TNNI3, TNRC6C, TNS3, TNS4, TOMM40, TOR1B, TP53I11, TP53INP1, TP53TG5, TP73, TPBGL, TPCN1, TPD52, TPSG1, TRABD, TRABD2A, TRAF3IP2, TRAF4, TRAF7, TRAPPC1, TRAPPC2B, TRH, TRIM11, TRIM17, TRIM29, TRIM36, TRIM38, TRIM45, TRIP13, TROAP, TRPC1, TRPM4, TRPM5, TRPS1, TRPV4, TSC22D3, TSPAN1, TSPAN3, TSPAN33, TSPAN4, TSPAN9, TSPEAR, TSPYL2, TSTD1, TTBK1, TTC28, TTC36, TTC38, TTC39C, TTC9B, TTF2, TTLL1, TTYH2, TUBAL3, TUBB2B, TUBB4A, TUBB4B, TUBB6, TUBG2, TULP1, TULP2, TVP23A, TXLNB, TXNDC11, TYMP, TYRO3, UAP1, UBA7, UBASH3A, UBE2C, UBE2T, UBE3C, UBQLN4, UBTD1, UCN2, UFSP2, UNC13D, UNC5A, UNC79, UNC93B1, UPB1, UPK1A, UPK3A, UPK3B, UQCC4, USH1C, USP27X, USP39, USP49, USP6, USP7, UST, UTRN, VAMP5, VASP, VAT1, VAT1L, VEGFB, VENTX, VIL1, VILL, VIM, VIPR1, VMA12, VMAC, VPS33A, VPS37C, VPS4A, VSTM2L, VTCN1, VTN, VWA1, VWCE, WASF1, WBP1L, WBP2, WDR86, WDR91, WFDC2, WFDC3, WNK2, WNK4, WNT3A, WNT9A, XKR8, XPO7, YBX2, ZAP70, ZBTB24, ZBTB42, ZBTB47, ZBTB7A, ZBTB7B, ZBTB8B, ZCCHC24, ZDHHC18, ZDHHC19, ZDHHC22, ZDHHC5, ZEB1, ZFP2, ZFP30, ZFP82, ZFR2, ZG16B, ZIC1, ZIC5, ZIK1, ZMIZ1, ZMPSTE24, ZMYND10, ZMYND11, ZNF10, ZNF107, ZNF134, ZNF135, ZNF14, ZNF16, ZNF185, ZNF20, ZNF223, ZNF229, ZNF232, ZNF233, ZNF239, ZNF253, ZNF256, ZNF257, ZNF273, ZNF296, ZNF304, ZNF319, ZNF320, ZNF329, ZNF331, ZNF334, ZNF341, ZNF347, ZNF382, ZNF385A, ZNF415, ZNF418, ZNF419, ZNF420, ZNF43, ZNF433, ZNF436, ZNF461, ZNF462, ZNF467, ZNF468, ZNF491, ZNF497, ZNF506, ZNF528, ZNF530, ZNF543, ZNF548, ZNF549, ZNF550, ZNF552, ZNF568, ZNF569, ZNF57, ZNF570, ZNF571, ZNF577, ZNF579, ZNF587, ZNF587B, ZNF600, ZNF606, ZNF607, ZNF610, ZNF615, ZNF627, ZNF648, ZNF665, ZNF671, ZNF677, ZNF678, ZNF682, ZNF691, ZNF703, ZNF738, ZNF750, ZNF75A, ZNF761, ZNF772, ZNF773, ZNF790, ZNF792, ZNF793, ZNF808, ZNF813, ZNF829, ZNF844, ZNF853, ZNF875, ZNF880, ZNF92, ZNF93, ZSCAN10, ZSCAN18, ZWILCH

Column: pone.0262378.s019.xlsx-S8A-geneID; pone.0262378.s019.xlsx-S8A-rowname; pone.0262378.s019.xlsx-S8B-geneID; pone.0262378.s019.xlsx-S8B-rowname
Caption: Source data for S8 Fig.(XLSX)  Click here for additional data file
Genes (39): ADD3, ANKH, CTNND2, DCBLD2, EEIG1, ELF3, ELL2, ESR1, F2RL1, FNDC3B, GALNT2, GAS1, GFOD1, KIAA0040, LAMC1, LNX1, MBNL1, MEGF9, MME, MSX2, MYLIP, MYO6, NR3C1, OCLN, PCDH1, PDGFC, PLEKHA6, PPFIBP2, PRLR, RASEF, RBM47, SACK1A, SCYL3, SH3KBP1, SIDT1, SLC7A8, TLE4, TLR2, TNFAIP3

Column: pone.0262378.s013.xlsx-4A-Unnamed_3
Caption: Source data for Fig 4.(XLSX)  Click here for additional data file
Genes (9): FOXA1, GATA3, PBX1, PGR, RARA, RUNX1, SPDEF, TF, TRPS1
